Paper: PMC13126972
Source: Rummagene, which extracts columns of genes from supplementary tables. Genes are given as human symbols even where the study used another organism, and not in the table's order.

Column: 40478_2026_2283_MOESM4_ESM.xlsx-RNA-seq_CCM3_KO_vs_WT_Venn-downregulated
Genes (741): A2M, ABAT, ABCA4, ABCC6, ABCG1, ABI3BP, ACCS, ACE, ACER2, ACKR3, ACOX2, ACSS1, ACTA2, ACTG2, ADAM12, ADAMTS1, ADAMTS10, ADAMTS13, ADAMTS15, ADAMTS16, ADAMTS2, ADAP1, ADGRE2, ADGRL1, ADM2, ADSS1, AFF3, AGTR1, AKAP6, ALDH1A1, ALDH1L2, ALOX15, ALPK2, ANGPT1, ANGPT2, ANGPTL1, ANGPTL2, ANKRD24, ANKRD37, ANKRD6, ANOS1, APBB1IP, APCDD1, APOE, ARHGAP28, ARMH4, ARRDC4, ASIC2, ASS1, ATOH8, ATOSA, ATP2B1, ATP9A, B3GALT2, B4GALNT3, BACE2, BAMBI, BANK1, BBOF1, BDKRB1, BDKRB2, BEND4, BEST1, BGN, BMP4, BOC, BRINP2, BST2, BTN3A3, C19orf81, C1QTNF7, C1R, C1S, C3, C3orf80, CA11, CA8, CADM1, CALCRL, CALHM5, CARD16, CASP1, CATSPERE, CBLN3, CCDC102B, CCDC110, CCDC183, CCDC3, CCDC80, CD1D, CD226, CD248, CD37, CD38, CD4, CD40, CD83, CDC42EP5, CDH15, CDH8, CDK18, CDKN1A, CDKN2B, CELA2A, CELA2B, CELSR1, CES4A, CFAP44, CFH, CFI, CFTR, CGREF1, CHI3L1, CHN2, CHODL, CHRM2, CILP2, CIMAP1B, CLEC11A, CLEC3A, CLIC3, CLMN, CLSTN2, COL11A1, COL11A2, COL12A1, COL15A1, COL16A1, COL1A1, COL1A2, COL21A1, COL3A1, COL4A1, COL4A4, COL5A1, COL5A3, COL6A1, COL6A2, COL6A3, COL7A1, COL8A1, COL8A2, COL9A3, COLEC10, COLEC11, COLEC12, COPZ2, CPA4, CPAMD8, CPM, CPQ, CPXM1, CPZ, CREG1, CRHBP, CRISPLD2, CRYAB, CSGALNACT1, CSMD3, CTHRC1, CTSO, CUBN, CXCL1, CXCL12, CXCL14, CXCL16, CXXC4, CXXC5, CYBRD1, CYP1A1, CYP1B1, CYP39A1, CYRIA, CYSLTR2, CYTL1, DAAM2, DAB2, DACT1, DACT3, DBH, DCAF5, DDIT4, DEPTOR, DES, DHRS3, DHX58, DIRAS1, DLK1, DLL4, DMD, DNAAF8, DNAH1, DNAH2, DNAI3, DPEP2, DPP10, DPYSL4, DTX4, EDNRA, EDNRB, EFEMP1, EFNB3, EGFL6, EMID1, EMILIN1, ENOX1, ENPP2, EPHA7, EPHB3, EPHX2, EPOR, EPSTI1, ESR1, ETV7, EYA1, F10, F2RL2, FABP4, FAM110B, FAM174B, FAM20A, FAM89A, FAP, FAXDC2, FBLL1, FBLN5, FBXO2, FER1L5, FGD4, FGFR2, FGFR4, FGL2, FHL1, FIBIN, FILIP1, FLRT2, FMNL1, FN1, FOS, FOXQ1, FRRS1L, FRZB, FUCA1, FZD9, GABARAPL1, GABRB3, GABRE, GALNT15, GALNT5, GAS1, GAS2, GASK1B, GBP1, GDF15, GDF7, GDPD1, GHR, GIPR, GLB1L2, GLT8D2, GMFG, GNG7, GPC4, GPC6, GPLD1, GPR155, GPR162, GPR20, GPR27, GPR37, GPRC5C, GREB1, GREM1, GREM2, GRIA4, GRIK2, GSTM3, GUCY1A1, GUCY1A2, GUCY1B1, GXYLT2, H1-2, H2AC13, H2AC6, H2BC12, H2BC21, H2BC5, H3C10, H3C6, H4C8, H4C9, HAAO, HCAR2, HCAR3, HEPH, HIC1, HIF3A, HLA-DMA, HLA-F, HNMT, HOGA1, HPD, HS3ST3B1, HSD17B14, HSD17B2, HSD17B6, HSF4, HSPA12A, HTRA1, HTRA3, HUNK, IFI6, IFIT1, IGDCC3, IGDCC4, IGF2, IGFBP3, IGFBP7, IGSF10, IL12RB1, IL18R1, IL1R1, IL2RB, IL33R, IL6, IL6R, IL6ST, INHBA, INKA2, INMT, INPP5D, INPP5F, IP6K3, IQCN, IQGAP2, IQSEC3, IRAG1, ISLR, ITGA1, ITGA11, ITGA8, ITPR1, JAK3, JHY, JMY, JPH2, KCND1, KCND3, KCNE3, KCNE4, KCNG2, KCNIP4, KCNJ6, KCNK1, KCNN1, KIAA2012, KIF26B, KIT, KLHL14, KLHL24, KLHL35, KLRD1, KNDC1, KRT17, LACC1, LAMA1, LAMA2, LAMA4, LAMB4, LAMC3, LBH, LDB2, LDHD, LGI1, LIMCH1, LMF1, LMOD1, LOX, LPAR1, LRIG1, LRMDA, LRP1, LRP1B, LRP5, LRRC32, LRRN2, LRRTM4, LUM, LURAP1L, LYNX1, LYPD6B, LYRM9, MAF, MAFB, MAGEL2, MAN1C1, MANBA, MAOA, MAPT, MCTP2, MCTS2, MDFI, MDGA1, MEIS3, MEST, METTL24, MFAP4, MILR1, MMD, MMP2, MMP23B, MR1, MRC2, MSC, MTUS1, MX1, MX2, MXD4, MXI1, MYL7, MYO15A, MYO15B, MYOCD, N4BP2L1, NAP1L2, NATD1, NCALD, NCKAP5, NEBL, NEDD9, NEK9, NHSL2, NID2, NKD2, NKX2-5, NOTCH3, NPTX2, NR0B1, NR2F1, NREP, NT5C1B, NTF4, NTNG2, NTRK2, NXPH2, NYNRIN, OBSL1, OCA2, ODAD3, OLFM1, OLFM2, OLFML3, OLR1, OSBP2, OSR1, P2RX1, P4HA1, PABPC4L, PAMR1, PCDH17, PCDH18, PCDH19, PCDHA11, PCDHA4, PCDHAC2, PCDHB10, PCDHB14, PCDHB15, PCDHB16, PCDHB8, PCDHB9, PCDHGC3, PCMTD1, PCSK1N, PCSK6, PCSK9, PDCD4, PDE1A, PDE3A, PDE3B, PDE6A, PDE7B, PDE8B, PDGFD, PDGFRB, PDGFRL, PDPN, PDZD4, PDZRN3, PELI1, PIEZO2, PIK3IP1, PIK3R3, PLA2G2A, PLA2G5, PLA2R1, PLAAT4, PLAT, PLEKHA6, PLEKHA7, PLEKHH2, PLN, PLOD2, PLPP1, PLPP4, PLPPR2, PLPPR3, PLSCR4, PLXDC2, PLXNC1, PMP22, PNMA8B, PNPLA7, PNRC1, PODN, PODNL1, POSTN, PPARGC1A, PPM1H, PPP1R3C, PRCD, PRICKLE1, PRKG1, PRLR, PROK1, PROM1, PRR29, PRRG4, PRRX2, PRSS35, PTCHD4, PTGDS, PTPRD, PTPRN, PTPRU, PXYLP1, PZP, QPCT, QPRT, RAB37, RAB7B, RAMP1, RAP1GAP, RASGRP2, RASSF5, RBP3, RBP4, RCN3, RDH10, REC8, RFTN1, RGL1, RGL3, RGS1, RGS2, RHOH, RIPK3, RIPOR3, RND1, RNF150, RNF152, ROBO2, RORB, RPS6KA2, RSPO3, S1PR2, S1PR3, S1PR5, SALL4, SAMD11, SAMD9L, SATB1, SC5D, SCARF1, SCART1, SCN3A, SCT, SCUBE1, SDC2, SDK2, SDR42E1, SEL1L3, SELENOM, SELENOP, SEMA6A, SEMA6D, SERPINF1, SESN3, SEZ6L2, SHANK1, SHANK2, SHC2, SHF, SHROOM3, SIPA1L2, SLC12A5, SLC16A14, SLC1A3, SLC1A7, SLC22A17, SLC22A31, SLC25A27, SLC28A3, SLC2A12, SLC2A5, SLC2A9, SLC39A8, SLC40A1, SLC43A2, SLC44A5, SLC46A3, SLC6A17, SLC7A4, SLC7A7, SLC7A8, SLC9A9, SMIM10L2B, SMPDL3A, SMTNL2, SNAI2, SNAI3, SNAP25, SNCAIP, SOD3, SOWAHD, SOX5, SPARC, SPATA18, SPINT1, SPON2, SPRY1, SPSB1, SPTLC3, SRGAP3, SRPX2, SRRM3, SSC5D, ST8SIA4, STARD4, STON1, STOX2, SUGCT, SULF1, SULF2, SULT1A1, SULT1A2, SULT1C4, SVEP1, SYDE2, SYNE1, SYNPO2, SYT17, SYT4, TAFA5, TAL1, TAPBPL, TBX2, TCF21, TCIM, TCP11L2, TDO2, TEK, TENT5A, TESK2, TGFBR3, TGM2, THNSL2, THRB, TMEM100, TMEM119, TMEM178A, TMEM179, TMEM204, TMEM229B, TMEM35A, TMEM37, TMEM45A, TMEM52B, TMEM59L, TMEM63C, TMEM86A, TNFAIP3, TNFRSF14, TNFSF15, TNFSF18, TNFSF9, TP53INP1, TRIL, TRPS1, TRPV4, TSHZ2, TSPAN11, TSPAN18, TSPYL2, TTC9, TTLL6, TVP23C-CDRT4, TYMP, UBA7, UGT2B7, UNC13A, VASH2, VASN, VCAM1, VDR, VIPR1, VSNL1, VSTM2L, VTN, VWA5A, VWCE, WDR86, WFDC1, WIPI1, WNT5A, XAF1, YPEL2, YPEL5, ZBTB16, ZC3H12B, ZG16B, ZNF154, ZNF334, ZNF350, ZNF391, ZNF396, ZNF404, ZNF429, ZNF433, ZNF467, ZNF469, ZNF491, ZNF503, ZNF610, ZNF667, ZNF677, ZNF680, ZNF69, ZNF843, ZNF844, ZSCAN18
